Paper: PMC10094967
Source: Rummagene, which extracts columns of genes from supplementary tables. Genes are given as human symbols even where the study used another organism, and not in the table's order.

Column: jcm-12-02731.nxml--Cytokine
Caption: immune factors is critical in the development, progression, and response to therapy in CLL (**Table 1**)  Role of different cytokines in CLL and their mechanism of actionIL-9IL-10TGF-βIL-4TNF-αIL-6IL-2IL-17IFN-γIL-21IL-22IL-23
Genes (7): IL9 IL10 IL4 IL22 IL2 IL17A IL6
